Paper: PMC10832605
Source: Rummagene, which extracts columns of genes from supplementary tables. Genes are given as human symbols even where the study used another organism, and not in the table's order.

Column: crc-23-0358-s11.xlsx-Sheet1-Gene
Genes (10): CAD, CARD6, CDC45, DDX31, GART, NFIA, PSMD14, SLC5A5, SNX17, ZWILCH
